Paper: PMC7921014
Source: Rummagene, which extracts columns of genes from supplementary tables. Genes are given as human symbols even where the study used another organism, and not in the table's order.

Column: mmc1.docx-1-Target_name; mmc1.docx-1-Target_name_1; mmc1.docx-1-Target_name_2
Caption: Supplementary data 1
Genes (19): VTN, STAT1, GAST, PLG, TNFRSF12A, STAT2, PLAU, FPR2, STC2, IRF9, TNFRSF25, SLURP1, IL34, PLAUR, PLAT, CSF1R, JAK2, SERPINE1, CSF1
